Paper: PMC4415653
Gene lists read by software from the paper's tables and supplementary files (Rummagene). Names were converted to human gene symbols, whatever the organism studied; row order is not kept.

Column: v1.xml-Table_2-Transcription_factor
Genes (12): ATF3, ATF4, ELK1, FOXF2, JUN, MEF2A, NRF1, SP1, SREBF1, SRY, STAT1, TCF3
